Paper: PMC9734058
Gene lists read by software from the paper's tables and supplementary files (Rummagene). Names were converted to human gene symbols, whatever the organism studied; row order is not kept.

Column: 41388_2022_2516_MOESM1_ESM.docx-6-Human_Gene_of_interest
Caption: cancer treatment due to their ability to induce apoptosis and promote cell cycle arrest [**1**]  Supplementary figures
Genes (9): ARID1B, FKBP5, H2AX, KLF4, NR3C1, PARP14, PPP1R3C, STEAP3, TSC22D1
